Paper: PMC8069481
Source: Rummagene, which extracts columns of genes from supplementary tables. Genes are given as human symbols even where the study used another organism, and not in the table's order.

Column: cancers-13-01821.nxml--Actionable_Alteration
Genes (5): BRCA2, CDK4, ERBB2, IDH1, PIK3CA
